Paper: PMC12488490 (part 1 of 2)
Gene lists read by software from the paper's tables and supplementary files (Rummagene). Names were converted to human gene symbols, whatever the organism studied; row order is not kept.

Column: 41564_2025_2128_MOESM4_ESM.xlsx-Fig1B-HIV-infected_vs_uninfecte-HIV_infected_vs_uninfected_in_proliferative_media_upregulated_genes
Genes (1108): TPP1, LCAT, ZNF155, CASS4, RNASEL, VAMP1, SIRPB1, SYNRG, DLEC1, TUBB1, SIDT2, LINS1, DYNLT4, NEXMIF, MCOLN3, RUFY2, CRTAC1, GPRASP1, TBXAS1, IL18BP, ASPA, OXNAD1, LDLRAP1, HSD17B2, IL3RA, TMEM119, DNASE1, SMDT1, XPC, CITED4, ASPDH, KLHL3, ZNF652, RESF1, CCDC144A, CABP4, PTPRO, EPHA1, PLPP1, C1QL1, TPM2, OR2A1, TNFRSF10D, MMRN1, TMEM187, GPR155, ZNF556, PAFAH2, RAP1GAP2, BACH2, DLL1, ACSL6, TBC1D3, CXCR1, IPCEF1, ESR2, MAST3, CSPG4, FCMR, KLHL29, AMY2B, HCN2, SLC4A5, IL18RAP, ELMO3, LRRC25, SEMA6A, ZNF549, MUC5AC, FHL1, ACTR10, TSPAN32, PTGDR2, NBPF12, PARP15, IGFLR1, EPHB1, PTGER4, SOCS2, MAN1C1, EFEMP2, WDR5B, DYRK2, EMP2, GIMAP6, SERPINB9, CASP1, CYP4F3, IRS2, ADORA2A, ITGAM, CARD16, KRT17, KLHDC1, SYNJ2BP, ANKRD6, MPIG6B, FXYD7, EPHX1, ADAMTS10, ZNF875, NPIPB15, RNF125, CYSLTR2, NRP1, GPR65, ANO8, FDXR, HAVCR1, TSPAN18, STK10, SNN, PLPP6, OSTM1, ANXA2R, ZNF471, KCNQ1, TM6SF1, ATP6V0A1, NEGR1, OCEL1, SPIN2A, ITGB7, CXCR6, ZNF347, ZNF154, BGLAP, LZTS3, ANKRD34C, PGAP3, NUAK2, GAB2, LHX4, SPATA18, CLDN9, OR4K17, VWA7, SNAI3, TMEM59L, RHOH, CMBL, DNASE1L2, ZFP3, DNAJC28, CACNA1H, SYTL3, PCED1B, HDGFL3, APOBR, NEIL1, SLITRK4, OLFM2, NCR3LG1, LCE1B, CPT1B, MAPK8IP3, DUSP5, FXYD5, CFTR, RGS14, CALCOCO1, NLRP7, DYNAP, SPTLC3, APBA2, TFAP2E, ZFP28, IFFO1, STMN3, TNFRSF10A, TMPRSS13, LRATD2, CACNA1C, FAM209A, MYH11, MALL, DNAH3, NUTM2E, VAMP4, ROPN1L, NMRK1, CHI3L2, TSSK3, INPP4A, CALHM1, ZSCAN10, KANK3, LINGO3, MYBL1, CD52, EDA2R, TMEM8B, FGFR2, PHF1, PLEKHB1, IL36A, GNG8, STEAP4, FAM13A, RASGRF2, MFGE8, TSPAN6, CASP4, RASA3, LIME1, OR5A2, PBXIP1, PABPC1L, PDE3B, CARNS1, VIPR1, CD200R1, TSPAN14, SOS1, GIPC3, DSC1, CATSPERB, IL5, ZNF18, MCL1, CEACAM21, ANKRD36C, NOVA2, ZFP36L1, PATL2, NXNL2, TMEM45B, ARHGAP25, RENBP, TET1, TSPAN31, FGL2, PLB1, SCML1, AICDA, RNF166, IGSF11, ZNF226, ADA2, IL11RA, NOP53, SULF2, ACVR2A, F2R, TMEM169, POPDC2, PLK2, HSD17B14, KLF2, SPNS2, EPHA4, ITM2B, RASSF6, ZNF862, NOTO, PXN, CSAD, ABCA5, GPA33, ZNF502, ZNF750, CEL, GZMA, OCLN, A2ML1, ZNF99, ZNF540, SMAD3, SOAT2, KYNU, WDR81, SLC26A1, CD96, EPPK1, PHKG1, INTU, COL5A1, CA5B, LYG1, PLXDC2, PMEL, CAPN3, WDR72, SLC22A13, FGF13, ZNF528, GPR150, CCR5, ADAM8, PWWP2B, NOS3, LRFN2, AMIGO1, ZNF345, ACER1, AGBL1, LILRB3, RFTN2, AGAP5, SEZ6, XDH, OR7C1, CYP2D6, ZBTB20, CDH24, ICAM3, NEFL, TPCN1, AGPAT4, SLC46A3, TNC, KLK4, PLXNA2, TMEM63A, IL7R, PNPLA7, PDLIM2, AXIN2, TENT5C, TOB1, NTSR1, USP29, BMF, PAPPA, SLC12A7, CUBN, ATP8B2, SPSB2, DNAH17, MB21D2, GRAPL, BID, TRAPPC3L, CFP, NEURL1B, RDH16, DUOX1, GPM6B, CD33, PLCG1, COLQ, MGAT3, TMEM80, IGIP, IFITM1, TLR9, SHISA5, DCHS1, CLMP, PRKG2, RAMP1, ST3GAL1, GFRA2, AK1, EVI2A, ARC, FCGBP, ZNF320, F2RL1, RASGRP2, AR, SAXO4, PHACTR1, MFAP5, HES2, APC2, CLEC18B, ORM2, H2BC21, CCDC121, AGAP6, LHFPL1, MAL, FGF9, PTGER2, VAMP2, ZNF841, KAT2B, LDHAL6A, SMPD3, FHIT, UNC5CL, C3AR1, H2BC15, ZBTB7C, UPB1, MAMDC4, CD40LG, TNFRSF10C, CD44, DENND2B, TRAT1, PILRA, OSBPL7, DMAC2L, SPDYE16, SH3BP5, ABCD2, LPAR5, MBOAT4, TCF7, BIN2, NUTM2A, CDKN2A, LTB4R2, NPIPB5, RXFP4, TNNT3, TNFSF9, POLR2J2, IL10RA, KLF3, BBC3, CCNI2, RRAD, ZNF571, ATP1B1, TAS2R30, PLXNA4, BCL2, TMEM86A, ZMAT1, DUSP8, ALOX5, ING4, CFAP184, ADAMTS17, CBX4, SLCO3A1, SLC5A5, SYNGAP1, H3C14, ADCY7, DPYD, ASB16, SLC5A10, MEGF6, CYTH4, ITGAL, CECR2, CCDC188, LILRA6, GRAP, SAP25, LURAP1, RNF152, ZNF677, PMCH, NPC2, SUMO4, CACNB2, LTB4R, CAMK2N1, HELB, TSC22D3, TMC4, FAM219B, SYNE1, TNFSF4, OR5A1, CARD14, RGPD2, CAPS, GPR137B, FLT3LG, KCNRG, SLC35G5, DRC2, SIGIRR, ARRDC3, VNN2, PCDHGB2, NATD1, OPHN1, SLC23A3, EDAR, BTN3A1, TAC4, KCNJ11, CA5A, LRP5, TECPR1, KLHL24, ARL4C, LIPC, ZNF793, TRARG1, INMT, ARHGAP45, CCDC39, FLCN, SCX, ZNF135, H2BC12L, TRIM22, CERS4, ZNF83, RGL2, TLR4, HYAL1, TMEM71, RNF157, HOMER2, RASGRP1, ULBP2, FNDC11, PYGM, MYO1H, ITGA6, TMCC3, FBXO44, OBSCN, PTPRJ, PRAG1, IQCN, KRT73, OR2A42, COL11A2, ZNF585A, ZNF888, WNT8B, MYO15B, HCST, MAST4, RFLNB, PREX1, ALOX12, NBPF11, KEL, MIMS2, KCNA3, AGAP4, MAML3, IL24, SORL1, HBEGF, ST6GAL1, DPP4, NLRP6, SLFN13, SPINK9, GAS6, H4C15, CLEC7A, INPP4B, GRIN2C, ACHE, SYNE2, SCARF2, CDCP1, B3GAT2, TMEM150A, H3C6, GSDMB, PTGER3, DACT3, IDUA, HKDC1, SLC7A6, SLC35D2, TMEM212, DCT, ZNF222, SEMA4G, PLAC8, TNFSF15, MAPK10, KRT86, TRAPPC6A, PHYHIP, MCHR1, ERN1, NABP1, MAP3K12, ENPEP, GRID2IP, RPRM, CASTOR1, USP20, H2AC25, TNXB, GREM1, H3C4, GNRH1, ZNF513, SACK1A, RTN4RL1, GLI2, GSDMA, SERINC5, HEATR4, RAB27B, RNASE6, SMIM10L2A, SNCA, ZNF449, GABARAPL1, SLC25A34, SLC7A14, SMPD1, SLC11A1, CREBRF, RPS6KA5, PLLP, SULT1B1, SLC36A2, ARSA, MOSPD3, LZTS1, ZNF10, ZNF260, KDM5D, NECTIN4, SESN1, CYP4F11, TJP3, PLGLB1, CTSD, EGR3, HSD17B11, SYTL2, CDHR2, ZNF467, SENP7, ARPIN, GADD45A, WNT2B, RBP5, CCND1, CPN2, CBLB, SBF2, SOWAHD, LY96, LHPP, ARHGAP33, BTBD19, HSF4, SATB1, BAIAP2L2, B3GALT4, ARMC2, CDH23, TTN, SCGB2B2, TPT1, ANKRD55, IL9R, FOXB1, PLXDC1, XBP1, STARD9, FYB1, TNFSF8, ST6GALNAC1, AGER, GIMAP1, CD48, PIK3CG, MMP28, ZC3H6, TCAP, CD37, GPR171, GPR152, NR1D2, DACT1, MC5R, PPIAL4G, GP5, NPIPB13, GPR35, CYP27C1, IMPG2, CLEC2B, B3GALT2, KRT72, TAS2R14, C5AR2, MMP25, ZNF682, PLIN4, GDPD3, H2BC11, ITGB2, GLG1, INKA2, ZNF585B, HOXB3, LTBP3, DDX43, ANO9, SIRPD, TSHR, OR1M1, ATG16L2, TNFRSF14, PTGDR, SLC1A6, IQSEC1, BTG2, PIK3IP1, RIC3, NLRP3, DDX60L, RIPOR2, NR3C2, ZBP1, KCNK3, ZIM3, IYD, TXK, MXD4, TBC1D3L, YPEL2, ZBTB16, AK5, SERPINF2, TTC39B, ABCC8, PLCL1, SERPINE1, CERS3, PTPN4, PTK6, CEBPE, KITLG, CTC1, HOXB2, PRKACB, FHDC1, CCDC154, ANKRD23, BCL9L, CAPN5, ADORA3, ITM2A, PLXNC1, GALNT8, DPEP2, SGSH, TREML2, DSCAML1, OR2T12, FITM1, BRICD5, CCR1, CLSTN3, GLS2, RARG, NCMAP, OR2G6, CCR2, TKTL1, ZNF235, ZNF79, SAMHD1, MYH7B, HBP1, CXCR2, NDRG2, FAM178B, ZFP14, AZIN2, VAV3, KCNB1, TTC9, SUN2, TMEM91, ORMDL3, SPDYE1, SPDYE5, TP53INP1, EVI2B, PLEKHA1, TAS2R4, ACER2, PRAM1, ZDHHC14, CCDC146, GIPR, CD101, FUT3, THEMIS2, SORCS2, LY9, ARRDC2, IL17RA, IL12RB1, ZMAT3, WHAMM, STARD5, OR1C1, SYT2, H3C15, ZNF699, TMEM184A, KIAA0513, SYTL1, FGD3, GABBR1, ADAMTS4, AGTRAP, ACKR3, PCDHA4, ABCA7, KNDC1, PLXNB2, ASTN2, TUBA3D, AKAP13, TMIGD2, MEF2B, MGAT4C, OR5AU1, KLRB1, CPT1A, EEIG1, PIM1, TLR6, CES3, TC2N, ORAI1, DNAH1, HOXB13, REM2, LFNG, TPO, CACNA1D, CHAD, VMAC, TAFA1, TMEM229B, TAGLN, PTPRCAP, RHBDL3, NIPAL3, RTKN2, OR2M3, TLR1, PLCH1, SLC2A11, S100P, TNFSF12, ZG16B, MOGAT3, SSTR2, TAS1R3, SCML4, NOL4L, TSPAN15, ANXA1, ERBB3, GAL3ST4, DOK6, PTGIR, NFKBIZ, PAK5, MPV17L, CFH, VSIG1, H2BC12, PHLDA3, CPEB4, GCNT7, NKPD1, GOLGA8A, LRRN2, CEP68, CDKN2B, ID3, PILRB, PCDH12, ZNF763, SELPLG, KRABD2, PLEKHG3, TSSK4, P2RY14, MYO18A, OVGP1, H2AC11, USP35, SESN3, MDFIC, MASP2, TAMALIN, EGR4, MDM2, LRRN3, JAZF1, SIGLEC6, FREM3, TLDC2, SNED1, HYPK, SMIM14, OR14J1, SLC8B1, DDAH2, PDE6G, GZMM, CTSK, MRNIP, ZNF284, REG4, IGFALS, FILIP1, SLC4A4, H1-2, CDKN2D, FRRS1L, F11R, SRPX, ATM, ULBP1, ARRDC5, NRIP2, H2AC6, CD248, ADA, STX1A, GNRHR, TTLL3, RIMBP3, TAGAP, UBE2H, CD8A, H4C9, SLC6A16, NPIPB4, LAIR1, CDKL1, ZNF211, ZKSCAN3, CHRNA9, PSG9, PLA2G6, LENG8, ADHFE1, LPAR2, LTB, OR1I1, TNS1, ANKRD36, TRPM2, PGA5, GPR141, LAT, ZNF396, ZNF75D, LOXHD1, RTP4, DLG4, SPDYE2, ERMN, PRELP, SH2B1, CRYGS, DNAI3, GPR18, FAT1, TCP11L2, IL13, MR1, SLFN12L, CYGB, RGMA, PLAC9, EREG, OCM, RBL2, CYSLTR1, TMEM221, VSIR, NPIPB3, OR4D9, PDE4C, CLU, DNAJB13, ZNF223, MORN3, MXD1, YPEL3, APOBEC3H, CNGB1, KCNIP2, ZNF606, TIPE2, UNC5B, IL32, CNR2, SGK3, DOCK3, UNC13A, PLEC, HS3ST3A1, LY6G5B, RASGEF1B, CEACAM1, PCDHB14, MMP24, IGSF9B, GALNT9, NEDD9, ADGRA2, OR2AT4, RNF144A, RIMBP3C, TMC8, SLC52A1, OR52N4, CLCF1, ZNF879, MAPK8IP1, ZNF701, ATOSA, H2BC5, FBXO32, GLIPR2, HSPG2, TINCR, HAP1, CTSS, PLAAT4, IKBKE, MDM4, SLC9A9, TP73, OPRD1, ITK, TMC6, TCEANC, KCTD7, PYROXD2, ZNF337, TLR10, DRAXIN, APBB1IP, TSPOAP1, RELL1, GOLGA7B, HCAR1, UNC45B, CFAP221, LMTK1, NHLRC4, PXT1, ZNF572, CUX2, TRANK1, ZNF577, NRN1L, LRRN4CL, CFAP126, ZNF578, S100Z, EVL, SLC44A5, SLC30A2, NLGN3, PLCH2, PPL, ADARB2, CAPN12, CYB561D1, LASP1NB, SOX8, IL6ST, B3GNT8, SLFN5, FCN1, EBLN2, CD180, CYP4F2, ZNF547, CALHM2, CDKN1A, OR51L1, NLRP1, PIK3R5, TMEM213, ST8SIA1, MAP3K5, TMEM175, VPS37B, EPHB6, ZNF276, MYOM1, STX3, CHMP7, ICAM4, OR1D2, S100B, HS3ST3B1, ESR1, CACNA1I, MYO1F, NEU1, HLF, TXNIP, PGGHG, GAS2L1, PTCH2, TRIB2, PLIN5, WNT9B, ZNF224

Column: 41564_2025_2128_MOESM4_ESM.xlsx-Fig1B-HIV-infected_vs_uninfec-1-HIV_infected_vs_uninfected_in_proliferative_media_downregulated_genes
Genes (2367): RASAL1, HILPDA, DENND3, ANLN, EVI5, IFIH1, GRPEL1, PAWR, PRSS21, PLOD1, EGFL7, P4HA2, SKA3, NCKAP1, COL1A1, ZRANB3, MYBL2, CEBPZ, MTHFD2L, NEFH, RHOBTB1, POLR3G, CGREF1, TUBB4A, FKBP4, MIMS1, ATP6V1G3, MYOF, GSTZ1, EXOSC3, NUP85, PIGA, GPT2, MIEF1, KANK1, LACTB, MINDY3, DDX1, NFASC, MCM4, POLR1F, MYO1E, ENKD1, CRABP1, PMAIP1, SLC27A5, NOC4L, NET1, ME3, GALR2, DBN1, ARHGAP20, NARS2, METRN, TOPBP1, SET, CEP55, TLN2, SYNCRIP, AIFM1, MTUS1, NTHL1, RPL22L1, SNX10, SRM, OPA1, MRPL39, PPA1, EPB41L3, ABCA1, SPTBN2, TMEM45A, ATP7B, WRAP53, INPP5J, PLAT, MTHFD1, CPVL, UBXN10, BCLAF1, HSD17B6, RBM17, ADM, ALPK3, PLEKHJ1, CEND1, PARP1, SLC2A1, IGSF3, MTRR, CRYBG3, SRFBP1, TTLL4, ZNF488, AUH, RCL1, SIX5, ASGR1, STARD13, CAND2, SNRPE, STARD7, SERPING1, ENOX1, ZNF114, VWA1, EML2, BCS1L, UPK1A, TNFRSF12A, SPATS2L, ANKRD13B, SELENOI, ZHX1, PSMA6, EPHX4, SLC35E4, BUB1, SLC2A13, ITGAE, SCD, FARS2, BAG2, ATIC, FAM81A, TMEM170B, NRTN, ABHD17C, PDIA5, TJP2, PLAGL2, ZNF653, PLTP, NUDT10, EAF2, FOXRED1, MCCC2, MANEAL, TEC, STK33, POP7, ABCA3, PRPF40A, ENTREP3, SMN2, TNFSF11, MAK16, IFT56, FAM234B, HS6ST1, CTTN, TMEM121, EXTL2, IPO5, ADAM15, RFC2, ALDH3A2, DTL, AUNIP, SLC6A15, DDN, GFM1, EHD3, CENPV, FAAP24, NUP58, C1QBP, ANKRD16, PTCHD1, TAF4B, CT45A6, DAZL, MRPS22, PDCD2L, PAFAH1B3, NUCLEOLIN, TNS3, FGF11, SCLY, JAM2, TIMM10, POMP, BZW2, HSPA2, ZNG1B, SNX7, TBL1XR1, AAAS, ATL1, MRPS17, GSTP1, DPF1, NDST1, AHCYL2, ARHGEF12, ASNS, KIF20B, CISD2, NFS1, HES4, UBFD1, CA13, TTC27, KLHL31, RGS6, MTX1, MT2A, MRRF, CARMIL1, FOXA3, PSTK, WWTR1, IPMK, EXOSC2, SIRPA, VRK1, THAP10, STK39, CCL20, DOCK6, TLCD1, SEPTIN10, ME1, PARVB, ZNF503, NASP, COASY, NUP88, XK, NEO1, SACK1G, PRELID3A, CDK18, ZC3H12C, GTF2H4, MEGF8, CKMT1A, COPZ2, NUMBL, GNB4, CCDC51, ITPRIPL2, GRB7, RHOV, AAMP, ARL6, FAM222A, EEFSEC, NETO2, DNAJB6, PI4K2B, STC1, CAD, ENOPH1, AIFM2, PACSIN3, IGFBP2, PRRG4, EMP1, HNRNPH1, AVL9, NEU3, CNTLN, GNA15, DSE, EXOSC8, CHEK1, TWNK, PTER, MPDU1, MRPL44, PPP1R14B, GBE1, DNAH14, MELTF, FAM184A, ATP1A3, HES7, PIP5K1B, EIF1AX, DENND5B, CBX3, BOP1, TMEM177, SLC25A4, JUNB, CYB5R2, TOE1, NUP107, MRC2, PSMD12, SHMT2, SMOX, B3GNT5, PFDN6, WARS2, TTI1, NPM3, THOC1, SSB, MRPL15, MASTL, ECHDC3, POMT2, THEM5, GAP43, CD83, AGAP1, CRACD, BANF1, NPM1, HSP90AA1, HIGD1A, SNCB, SOX12, GSTO1, PSME3, NLGN2, MYO7A, TARS1, UCHL1, MDH1B, TCOF1, POLR2I, HSPBP1, TARBP1, ODAD3, CCNB1, STIP1, CLCN2, ZBTB12, NEK6, FBXL6, SLC38A5, LAMA5, LAMB3, OTOA, GAPDH, ISYNA1, PDCD5, MYH10, OXSR1, CDC50B, CTU2, TCEAL4, MESP1, PTS, RNF130, CERCAM, TTLL12, DHCR7, EIF4G3, SEZ6L2, OAT, SLC29A1, HSP90AB1, FZD7, TMEM231, CDC42BPB, KIF5C, MRPS7, HMSD, RAB23, RAB42, PLEKHA5, FAM167A, PBX1, EIF2AK2, STRBP, KDM4D, QRSL1, NME4, NOP2, EIF4EBP1, SCN5A, FOXM1, MYO5B, SPRY2, GDAP1, SKIL, DNAAF5, KCNK5, PDHA1, EPDR1, C2CD2, TMA16, CHDH, ZP3, CHAF1B, AFG3L2, PTPN21, ANAPC7, ATAD3A, PARL, NFIL3, TXN, DTD1, CCR6, STK32C, PHB2, OVOL1, EXO1, TFB2M, TICRR, HAUS1, POLR1B, SRPK1, INA, MTERF3, PSMB5, GNPNAT1, FARSB, DNAJC18, NHERF2, AGAP3, PSMD2, XRCC2, FXR1, ZBTB8A, SLC16A1, MATR3, BHLHA15, TRMT11, METTL17, RNF126, STAC, DST, MRPS28, FANCI, ZNF496, NUBPL, TIPIN, SLC5A6, NYAP1, WWC1, MYH6, RYR1, BICDL2, AQP9, TOMM70, METTL16, HACE1, HSD3B7, LRIG3, GPR161, FARSA, POLD2, REXO2, GPR63, FKBP11, NPHP1, SLC25A19, GSTA4, MTFR2, MCM8, TAF1A, ORC1, DPP3, PRMT3, ATP5F1C, FKTN, TIMM13, MYCL, AGRN, TIMELESS, EIF5A, NME1, IL10, GDI2, NDC1, SNRPF, TK1, E2F5, EFCAB3, PFKFB4, WDR75, CDC123, JAKMIP1, IFI6, ARMCX1, ARID5A, SERPINA1, HNRNPD, HAT1, NEBL, PRSS23, TUFT1, TARS2, TOMM5, POLR3E, OTUD6B, LAG3, CYCS, SOX18, PSMG1, ARHGEF35, SNRNP25, NIFK, ITPKA, RBM46, KIFBP, KCTD12, THUMPD2, RAD54L, STON1, ZC3HAV1L, NPRL3, NOP16, PRR11, ZNG1A, MYB, CHTF18, MRPL51, FKBP5, ACD, SEMA3G, UBE2G2, ASPHD1, DOC2A, MRPL47, COPS2, RUMY3, KCTD14, PDIA6, APBA1, KLRG2, AFAP1L2, FAM174B, BNIP3L, GEMIN7, KIAA1549, TMEM11, DGKI, SLC39A14, ATP9A, KLHL13, ARHGEF37, CHPF, CLSPN, ITGA9, F5, CLPB, PRR3, SLC41A2, RPL26L1, CHST2, STEAP1, TFDP1, TMEM165, SUPT4H1, MYBBP1A, SMYD5, GINS1, ABLIM3, NPAS2, FH, EIF5B, CDC25A, FASTK, NUBP1, ANXA3, GPI, FAM78B, SLC25A13, NAE1, SLC31A1, IMPA2, TRIM10, RANBP3L, TLX2, NAT10, XYLB, QPCT, CENPVL3, GTF2IRD1, LMLN, GRIP1, HPDL, TRNT1, TOP3A, SNX25, ACAD9, GPD2, CST1, NECTIN1, OSBPL10, POLR2F, GATB, RASGRP4, EGLN1, ATRIP, CHMP4C, STRIP2, KIF26B, VDAC3, ALKBH2, GNL3, MARS2, UBAC1, PHF14, LARS2, CNNM1, TLE1, DLX3, LMAN1, MIPEP, CARD9, KAT2A, PRSS27, COL27A1, NOC2L, CA12, NDUFAF1, HBS1L, IFT25, CASP3, RTN4IP1, CMAS, GCK, BNIP3, CYB561, TMEM243, CCDC110, PPOX, FAM162A, RBP1, CDC27, FOSL1, WWOX, DGAT2, RXYLT1, PDF, ETV4, KLHL23, ITGB3BP, PNO1, CDC6, PISD, ERI2, ANKLE1, TRO, GFM2, ETF1, TCAF2, HNRNPA2B1, ABCF1, OSBPL9, ELAVL1, YRDC, TUBA1B, TRIP13, FAM169A, FLVCR1, FASTKD4, KNSTRN, USP43, RBX1, PCTP, MTFP1, ACOT7, IARS1, HDAC2, MIS18A, LRP3, NARF, DHRS7B, GLT1D1, UTP11, STOML2, PPFIA4, FSD1, RAB3A, ENO2, TPI1, SRSF3, LHFPL2, AGPAT5, ABCE1, PSMA2, KDELR3, IFT70A, ACSL1, AUP1, GEMIN4, ARMC9, ADPRS, FAAH2, PNCK, ETFA, CWF19L1, KAZN, DCUN1D5, RIDA, SAMD14, PYCR1, APOD, CDCA4, TSFM, ILF3, DPY19L3, ATAD3B, GAS2, BOLA3, BEND5, POLR2H, NUDC, POFUT4, LPL, RAB13, WASF1, CELSR3, NT5DC3, TRMT6, PHLPP2, SLC45A3, ZFHX2, SHCBP1, PROK2, EIF2S1, APLP1, HSPA9, NGLY1, TMEM198, GALNT14, COQ9, RCC1L, DGKG, CCZ1B, CA2, CDK4, PPP1R3C, PTPN3, HID1, TMEM70, THBS1, SFXN1, PLS3, TXNDC17, RASSF4, CCDC3, HNRNPM, PFKFB3, RCN1, PPAN, GXYLT2, PUDP, ITGAX, CTDP1, BPHL, ZNF280B, GLRX3, SEC61A2, ZNF695, IFI35, SNX32, RAPGEF5, PCYT1B, STAU1, DPYSL3, DNAJC2, SHMT1, BRCC3, TERT, PPP1R26, TRIM58, SLBP, FASN, FOXA1, MT3, APOC1, HHEX, PGM2L1, NAT14, ABHD11, ART3, PRELID2, SPA17, TSR1, PSMD1, PYCR3, PRMT1, SLC22A4, TMEM200B, TCF19, GNG12, UBE2T, ING2, UCHL5, FEN1, PGAM1, LPCAT2, UBE2S, RPF2, ABCG2, CFAP251, NPW, BEND4, ACOT4, SH3RF3, MTCH2, MRPL32, RAPH1, PARP2, GNL2, SLC37A2, CGN, CKMT1B, HSPA4, NOL10, BATF3, AHCY, EIF2B3, YBX3, CCNH, FOXRED2, ECSIT, PROCR, RRS1, TCERG1, NEURL1, SLC6A9, LRRC59, EPN2, IVNS1ABP, PM20D2, CST3, DNAJC12, TNFRSF8, TIMCC, TRIT1, ILDR1, CRYAB, NOP14, YDJC, TSLP, ME2, METTL3, SH2D5, TOP1MT, GPAT2, KCNN1, NFIC, MPHOSPH10, CD276, MRPL1, ANGPTL4, FASTKD1, WDR3, DECR2, EIF5AL1, RARS1, ORC6, HK2, SIRT1, CHST3, PPP1R13L, OBSL1, IGF2BP2, CENPH, SHROOM1, PTPN20, SERBP1, ASB13, IL12A, PINX1, IL1R2, YBX1, PAK1IP1, DPYSL4, N4BP3, CXCL16, FASTKD2, MSTO1, NAA15, CKS1B, PKM, IRS4, P4HA1, JADE3, PPM1J, OSBPL6, TSEN2, DLGAP5, DLC1, SRSF9, FAM90A1, PTGES3L, MAP7D2, DOCK1, B3GNT4, ACAT1, DSG2, NEK3, EXOSC5, EFNA3, STK3, IL13RA1, FANCD2, AFG2B, ALDH18A1, ARHGEF39, RRP1B, DOCK7, GNG5, FAM89A, CPM, NEDD4L, SACK1E, DGKK, RBPJ, CHMP5, SUCLA2, PTPRU, CFAP58, CKAP4, HAGHL, MRPL40, CAV1, PDCL3, KLF16, CLDN12, MT1H, TUBGCP4, CPAP, NDRG4, VARS1, KLHL35, FTCDNL1, WDFY3, TNFRSF21, PFDN2, MLST8, DRC4, CKB, SLC16A9, TMEFF1, IPO11, PHLDB1, SAPCD2, GPC4, PRRX1, PEX3, ATP5MC3, SH3BGRL2, PPIF, MRPL37, SNRPB, EPOP, SCFD2, GLO1, MBD3, CRPPA, ZBTB32, OSBPL1A, MSI1, GPR27, FRMD3, MAGEF1, U2SURP, PRIM1, SLC43A3, MRTO4, BCAT2, NMU, ATP12A, LONP1, GOLM1, SDC3, UTP20, QTRT1, NCS1, PLD1, KTN1, SLC17A9, DDIAS, CRISPLD1, TTK, CYC1, DESI1, DNAJA1, ACTL6A, ODAD2, FGFRL1, PLEK2, KLHL32, HDC, FAIM, SREBF1, ARHGAP39, PHYH, PGK1, CDK2AP1, CDK14, MRPS23, PRAME, IGLL1, CCDC34, PTPRF, CCDC86, BZW1, SH2B2, EIF4E, ANAPC1, GCNT1, DUSP19, PSMB2, GATM, MAP9, PMP22, WSCD1, FERMT1, KLF4, ARPC1A, MAGOHB, HSPE1, REEP2, ACSL3, YEATS2, GCSH, ANKRD50, HSPB1, GFPT1, ZMYND19, TNPO1, DCBLD2, LONRF3, FIGNL1, UCHL3, NFE2L3, XPNPEP3, RNF208, SLC36A4, KIF5A, SHB, DOK5, C2CD4D, MRPL4, IVL, RBM19, KIF2A, SMS, UQCRFS1, IARS2, ABCF2, RASA1, VARS2, USP13, RTTN, AK6, BMS1, MSRB1, CR2, PPAT, SFRP1, CDK20, GPR157, KIF20A, TUBB6, ATP5F1B, TLCD3A, TBL3, FHL2, TMED8, PPID, LAP3, CRY1, DHX15, SFXN4, AP1S3, CCDC88A, LARP7, REEP1, SNRPD1, TMOD1, TLE6, PELO, MFAP3L, NAF1, ANKRD2, RIMKLA, RORC, RBFOX2, ADCY6, WDR12, SLC8A3, MYLK, SLC16A3, MND1, ELL2, FGF2, TBP, IMP4, LGALSL, DDIT4, GINS2, CHAC2, CEP170, PGAM5, CTPS1, MDH2, SMIM10, AK7, WDR31, D2HGDH, POLE2, GOLIM4, PLOD2, HTRA2, MRPL14, GPRIN1, BLTP3B, GLCE, PSMC6, SLC46A1, ANTKMT, CGAS, MRPS34, ARMCX2, TRMT5, CD9, LRRC20, CCT3, PCGF2, EPCAM, MMS22L, FAM124A, APLN, TIGD4, RBM25, PNPO, EDRF1, CARS2, GUF1, NIPSNAP2, MRPS26, CHGB, DIPK1B, BSPRY, LRRCC1, ANKRD37, AKAP12, BCCIP, HSPH1, SKA1, EXOSC4, SSBP1, FAM133B, RASL10B, GEMIN5, MEIOC, CHN1, PGD, PICK1, CHST1, CACYBP, HNRNPC, FUZ, VDAC2, DNAAF2, ARHGEF10, KIAA1217, KCTD15, GLDC, LYPLA1, ARHGEF25, MRPL19, METAP2, GTF2H2C, FDPS, SPIRE1, TNFRSF9, MCM2, MTBP, KIF1B, MECR, L3HYPDH, MAP6, CAMK2B, TEAD3, WDR74, ADCY3, ECE2, LDHA, PAFAH1B2, CPSF3, TNNT1, TUFM, COIL, GAL3ST2, PATL1, INTS10, TYMS, VLDLR, LONRF1, TTC23, EZH2, FBL, LAMP5, YWHAE, USP6NL, HDHD5, CCT7, RABL2A, ZNF584, NECTIN3, PTGR1, PSMC1, ANGPTL6, DARS2, OLA1, GLP1R, IRF5, ENPP2, POLD3, SPHK1, GUCY1B1, RUVBL1, HMGN5, RAD54B, DLL3, GEM, EXOSC9, PRDX1, ACP5, NFAM1, CPNE7, SLC25A43, HAUS8, COQ2, HMOX1, BEND3, WDR46, IDH3A, TYRO3, TEX10, RABEPK, ST7, UCK2, SEH1L, PPP1CC, F12, EXOSC7, SACK1H, APEX1, EBNA1BP2, NUDT12, RILPL2, GART, GALK1, LAMP3, AMOT, ZNG1E, MELK, HSPA14, TIMM8A, EEF1A2, RND1, CCZ1, CFAP263, NDUFS2, SORD, SMO, SHQ1, MEX3A, WNK2, SUPT16H, POLR3H, CHAF1A, TAGLN2, WDR45B, TRMU, MRPS31, RRP9, NUDT11, INSIG2, HK1, RPUSD3, SPAG5, KCNH4, PSAT1, ARFGEF3, EIF4A1, ACADM, SLC1A1, MNS1, JPT2, ITGB5, NMRAL1, DNA2, MCM7, CTHRC1, UGGT2, MNDA, PNMA8A, GINS4, USP28, PSMA1, ALDH1B1, EEIG2, PDSS1, ESF1, GEMIN6, FUS, EPB41L1, ZWINT, MBD2, HSF5, ANKRD34A, RDX, OSBP2, TIMM17A, SRP72, NUP37, ZBED2, FAM20C, WNT3, MRPL46, PTRH2, DHX57, ALDH5A1, UBA5, HSPA8, RIOK1, LYN, SERPINB6, PAX5, DIAPH3, MYL9, COX20, METTL1, SMYD3, PTGES3, DCLRE1B, POC1A, NCKIPSD, PAICS, LTV1, OXTR, PIGW, CLDN23, AK2, PEMT, MRPS2, TMEM74B, CHRNA6, DPCD, MYC, FBXO27, NT5DC2, GPR183, PHGDH, DPAGT1, MISP3, CHST10, SYDE1, ASPHD2, PRXL2A, MAK, RRP7A, NDUFAB1, FGD6, HBQ1, RUMY1, TRA2B, MRPL11, TIPE3, NFKBIA, SLC35F2, GALE, CD86, INTS13, GMNN, CORO1C, PPFIA3, HPS4, FNBP1L, DUS4L, PRKRA, ADAM9, THOC3, ACY3, DOK3, MPHOSPH6, FKBP10, COL8A2, CENPS, HECW2, GGCT, RUMY2, OGDHL, ABCC4, TYW5, BASP1, TLCD4, CTPS2, LIPT2, CAVIN3, SLC35G2, USP12, RAB31, DNMT1, MFSD2A, NOL11, CCDC68, BUB1B, FAH, TRIO, YWHAG, HEYL, PELP1, RNASEH1, PDLIM7, PTPRK, CHORDC1, SPTBN4, SF3A3, NCAPG, EMC2, TEAD1, GPN3, PPM1N, MRPL22, GMPR, PGRMC1, DMRT1, CSRP2, M1AP, PPP2R2A, TRIM16, NUP155, PPP1R3G, CA7, PES1, BRCA1, CARM1, MMP13, PRPF31, ATP5MC1, TSPAN33, HAUS6, PDSS2, B4GALT5, ABLIM2, RUVBL2, CMC1, CCR4, TOMM34, PA2G4, SLAIN1, DTWD2, KCNJ15, UQCRC2, IKBIP, RPP40, ARL3, DMC1, HEATR1, HSPB6, NGDN, POLDIP2, PTGFRN, SNAPC1, DENND1A, DMWD, SH3D19, MMS19, NT5C3B, CTSL, MRM3, PEX10, PYGL, RAD51C, CAPSL, ASRGL1, DDX10, TRIM9, FGGY, CASKIN1, FXN, ECHDC1, SMN1, PNMA6A, SLC7A8, RAB11FIP5, MRPL2, CSAG2, RTL8B, HOXB9, PGM1, HASPIN, DONSON, RPP25, TUBG1, WDHD1, KISS1R, ODC1, DCTPP1, VDAC1, IRF4, DNAJC5B, TMTC4, B9D1, NCAPH, MCM3, PODXL2, CSPG5, PMS1, TUBB3, PCBD1, CFAP97, WDR48, DHX58, MITF, LEO1, WASF3, CCDC171, TMPRSS6, TUBB, LRPPRC, KPTN, PUS1, DUSP3, DHRS11, SASS6, CLUH, CREB3L4, GINS3, SEC61G, DEPDC1, LRRC61, NPEPPS, MRM1, DLGAP3, PUM3, SMC2, SLC9A5, MT1A, KBTBD11, NRSN2, USP14, MT1X, AMD1, NIM1K, SUGCT, GNA11, MAIP1, TRIQK, NHP2, USP50, CPPED1, GALNT18, PHLDB2, WBP4, PARD3, TOX2, PTK2, CDC20, FZD5, NOC3L, CLGN, HAUS7, SCARB1, RNMT, PIK3R2, CAMKV, MEST, EIF4G1, NOLC1, GPATCH4, SLC25A10, DDX19A, DIXDC1, IRAK3, HACD1, CCDC59, DZIP1, CASKIN2, DTYMK, POLQ, BCL2L14, CHCHD4, BIRC5, XPO1, KPNB1, EIF4A3, DHODH, OXCT2, PTPRN, LSM3, CCDC6, HOOK2, UTP4, SH3RF1, METTL13, GMPS, PAQR7, BLM, DUS2, LTA, NAGS, FANCL, YBX2, CNTF, HOMER1, TRNP1, CCDC138, NUFIP1, EME1, KDM1A, ALCAM, MYO1D, LARP6, DDX39B, FBXO4, PUS7, AURKB, DYRK3, CYP2J2, MRPL21, GRSF1, CRIP3, MYH7, AP5B1, TTBK1, CCT8, PROSER2, ABCG1, MTG1, GPR180, GPR3, ANKS6, HEATR3, PTPRS, SYNGR3, NAA10, PARS2, DNAJA4, FLNA, DNAJC6, EML1, SLIRP, MARCKS, ASCL2, FAIM2, SLC15A4, LRR1, NAMPT, COMTD1, FAM187A, THNSL2, CA8, CAPRIN1, GPRC5C, ARHGAP10, RAP1GAP, AURKA, MRPL38, EEF2KMT, CDK8, RHOB, SLC33A2, KIF1A, CHCHD10, SNRPA1, DUSP12, UPF3B, PRUNE2, MRPS35, CWC15, HPF1, KIF7, RAI14, ZNF697, MCAM, HSF2BP, HNRNPH3, ARHGAP31, STEAP3, SLC1A5, RPS26, CETN3, ADD2, DEPTOR, DSTN, SLC7A5, EEF1E1, IRAK1, COL6A3, RTN1, NRARP, EOGT, WDR36, GALNT2, ANKZF1, ALOX12B, THNSL1, RAPGEF3, SLC25A32, CCNC, SGMS2, CAMSAP3, A4GALT, GOT2, EARS2, CCT4, TPD52, FABP5, ABCB6, DDX56, HMMR, RPUSD1, NOL7, PCLAF, MRPL13, COA7, CSE1L, NOCT, SHROOM3, NKAPL, MALSU1, PRMT5, RTKN, SLC25A44, PCBP3, ORC3, PROS1, EVA1C, SLC35G1, CDCA7L, LUC7L, SURF4, ERH, NMNAT3, IL2RA, AFMID, MRPL24, LIMA1, RAN, PTCD3, MORF4L2, ISG15, ITSN1, B4GALT2, ALDOA, TMEM69, HSPD1, UTP14A, PPM1H, RFWD3, TMEM52, CTNNAL1, PRSS16, YARS1, TFAP4, TESMIN, PPP2R3B, EHD4, RPE, FNIP2, CHRNA5, CCN1, GRWD1, LGALS9, S1PR3, GADD45GIP1, CKS2, MYO19, SCAMP5, NUP205, SGO2, FKBP3, SUV39H2, ZFYVE9, CHKA, PFKP, MRM2, L3MBTL4, TRIM25, MAD2L1, TBC1D12, ACY1, VASH2, CTH, METTL26, SSRP1, CDC42EP2, ARHGAP32, PCK2, FAM124B, POLR1G, CIP2A, MCM6, ACSL4, HMBS, MTAP, KHSRP, PTMA, RIOK2, PRKAR1B, NR1H3, IFI27, ALKBH1, SERINC2, LOXL3, ZC3H15, CDC45, TMEM97, ATAD5, GAL, VDR, ZNF618, PDXP, POLR3F, TCP1, CPS1, IL23R, SLX1A, RRP15, NR6A1, ZWILCH, PPIL1, ZNF768, UQCRC1, GBGT1, DHX9, WDR4, KIRREL2, MRPL16, PTBP1, MMP2, IFT74, PPP4R4, OAS1, DUSP9, TST, PIH1D1, ZNF670, HSD11B2, SLC7A1, MRPL3, URB1, INAVA, NT5C, EBPL, UACA, COL19A1, HSD17B10, XRCC6, SPESP1, LHFPL6, MCM10, TBC1D9, POLR1C, MYLIP, NUP35, MCUR1, CAMK2N2, CCDC74A, DNM1L, YARS2, CHST4, ZNF395, EMILIN2, TUBB4B, SCCPDH, CD200, SLC25A33, PFKM, KCNS1, PLK4, CDCA7, USP18, DPYSL5, HUWE1, TBC1D16, UTP25, TOM1L1, RBBP7, COL1A2, RTN2, RAB3IL1, CCT2, EEF1AKMT1, NCOA7, ALYREF, IL1RN, SPSB1, SPECC1, SNX27, LMNB2, CCNE1, RBPMS, GTPBP4, OXCT1, PSMD6, ERI1, LOC102724594, IFRD2, DLAT, ALKBH5, HOMER3, CCNA1, WDR43, TNPO3, DHX33, RCN3, UNC13B, DAPK1, ZC3HC1, SLC9A2, CIB2, PON2, EIF1AY, STC2, DIRAS1, MAP3K15, TP53I11, RGS11, SRSF7, RNLS, SRSF1, UNG, RIOX2, PTPN11, PHB1, MIF, MTX2, CIITA, TRIM15, OAS2, ILF2, SLC28A3, IPO4, GLMN, ANKRD18B, CARMIL3, ASS1, EPHA10, ST3GAL6, CENPT, GABRQ, ERLIN2, SDHB, TFRC, TIMM50, NOP58, ALDH1L2, MAST1, ERLIN1, ERI3, ZC3H12D, CIMAP1B, DDR2, GPR19, FKBP7, TSLIG3A, NFATC4, TSLIG3B, PALM2AKAP2, DUT, NDUFAF2, AARSD1, UBE3D, CHODL, TXNRD3, BARX1, SAAL1, MOCOS, USP10, TYMP, DHX37, HMGA1, FAM161A, PRPF4, PSMD3, NDUFV1, SKP2, HS6ST2, KPNA2, HNF1B, ASPH, PDCD1, RAB32, MT1G, LRRC26, CDCA3, H2AZ1, KHDRBS3, MED17, ERICH5, CCT5, MACROD1, PAK6, SYBU, ANP32E, LYAR, KIF26A, RPGRIP1L, TBC1D24, TUBA1C, CHCHD6, ST6GALNAC3, PWP1, FMOD, SLC29A4, LRP11, P2RX5, SAV1, KNOP1, CEP72, BTK, DLD, IMPDH2, MAPK12, USP54, HPRT1, ATP5F1A, DRG1, INSIG1, FMNL2, RAD18, DDX55, PHKA1, MRPL17, PIR, MTCL3, GALM, NLN, SOWAHC, IVD, GFOD1, ZNRF1, LARP4, MED12L, MAP1B, CD24, HIP1, ECI2, COPG2, MAP7, RHPN2, GSTCD, HSPA12B, AHSA1, CLIC4, ADGRG6, DPH2, AIMP2, FBXW11, BRIX1, STAG3, TIMM44, FZD3, SCOC, CDCA5, ZDHHC9, AK4, SMARCD3, LDLRAD3, UPRT, CBS, FCRL4, MAGI1, DBI, KCNC3, RFC3, WDR17, PSMD11, GSPT1, TTC8, BST2, COCH, CTNNA1, XTBD1, THOP1, DUSP4, ZSWIM5, CDK5RAP1, FUT7, GNAZ, PRR18, FFAR3, ARG2, FKBP9, RAB6B, LRRK1, RPL7L1, CCDC70, CCT6A, ENO1, MYO1B, GLB1L2, MOCS1, ADORA2B, UAP1, GAL3ST3, TIMM23, DKC1, SH2D4A, CENPI, PTK7, APIP, ZNF296, CA9, PINLYP, MRPL12, SECTM1, NAA20, NUDT8, IL17D, TEAD4, ORC2, NAPG, ACACA, ZNF711, GLA, PDHX, WARS1, LAS1L, PRPS2, ACAD8, RNPS1, PHLPP1, RBFA, PLAGL1, RFC4, FAM216A, KIF2C, CEP112, PTMS, KIAA1958, TFB1M, COPRS, TRMT10C, SAP30, ANK2, MTFR1, MSRB3, DDX21, RCC1, LTBR, FDX1, TCF4, MX1, IMMP2L, PRR19, PRDX4, RABGGTB, METTL5, KCNG3, CDK7, TOMM40, ZC2HC1A, MTHFD2, PLAAT3, SDK1, AGFG1, MORN2, EIF3B, ZNRF3, TRAP1, WDR90, IL4I1, ERRFI1, WDR18, SIGMAR1, DUS3L, GPHN, PSMC3IP, PAAF1, ERCC6L, ELMO1, MRPS9, UHRF1, PLCG2, NSUN2, PFAS, TMEM54, ACTRT3, PSMA3, CABLES1, FJX1, CHRM3, RAD23B, MAP3K21, IRF7, MYADM, HYAL2, COQ3, QTGAL, PALD1, MCRIP2, FANCB, RAB34, ADGRA3, SPRYD7, GFRA3, PBK, DHX32, RPAP3, TBCE, MRPS12, DDX18, ZYG11A, SUGP1, BEX3, GSTT2B, PKP3, SLC27A2, ZGRF1, RNASEH2A, ZNF391, MATCAP2, PRDX3, ALDH7A1, FBXO41, CDC42BPA, TEX15, AIF1L, PPARG, ELOVL7, EYA3, PANX2, KRT18, BCL6B, DNPEP, HSPA4L, ISOC2, LMCD1, PPARGC1B, EHD2, LRG1, AHI1, PNPT1, JAM3, SPR, POLA1, SRI, CLEC17A, DHTKD1, OAF, KIFC3, SNRPA, ANP32A, CENPVL1, RHEBL1, NUDCD1, TIAM2, TFAM, NUP93, NAV2, KCNH3, CIART, MCAT, PCCB, MSH2, VAV2, CDR2L, POLD1, MRPL36, RRP12, TMEM98, SNRNP70, IPO7, ADK, SERP2, SLX9, SYN2, MT1E, UHRF2, RANBP1, CYB5D1, MCMBP, LGALS1, CDC42EP1, MMP15, TGM5, UBE2V2, BCAT1, PLCD3, TXLNG, EPRS1, UNC13C, SLC25A12, MSH6, RPP30, RNF8, CCAR1, EPB41L2, RAB38, KCNQ5, HMGB1, NAPSA, SLC9A7, ABRACL, HIBCH, RFC5, IDH1, SNRPC, ZNF385C, MAPK6, GAR1, EED, IGF2BP1, COL6A1, APBB2, EIF2S2, PPME1, BCL2L12, FCER2, PMM2, GMDS, BCKDHA, BLVRA, MIX23, NHSL1, TONSL, SLC6A17, MPP2, P2RY11, TFG, ZDHHC1, PSMD14, TMEM17, CCDC50, PLAUR, HNRNPAB, MTHFD1L, NRIP3, YWHAQ, PKMYT1, DCAF13, GLIS2, LHX1, EFTUD2, CHCHD3, MCM5, DNAJC11, NME2, CCDC124, TXNDC5, FARP2, RRP1, MIOS, IL12RB2, SMPDL3B, RAC3, NT5C1A, PLS1, CENPU, VEGFA, TAMM41, PSPH, DMD, SRSF2, NAA25, KCNE5, QDPR, CMSS1, MLF1, PSEN2, DDX31, TCEAL9, BCKDK, RAB20, CENPVL2, CREG1
